Source: Rummagene, which extracts columns of genes from supplementary tables. Genes are given as human symbols even where the study used another organism, and not in the table's order.

Genes (6): ACKR2, CENPX, DIO2, DIO3, MAB21L3, UBA7
Column: 41420_2020_Article_384.nxml--
Caption: Pusan National University Yangsan Hospital in Yangsan, Republic of Korea (Institutional Review Board No. 05-20**1**)  Information on patients with myopathy and normal subjectsD1D2D3D4D5D6D7D8D9D10

Paper: PMC7791112
